Paper: PMC12066669
Source: Rummagene, which extracts columns of genes from supplementary tables. Genes are given as human symbols even where the study used another organism, and not in the table's order.

Column: fphar-16-1571276.nxml-TABLE_1-Targets
Genes (7): HDAC3, HDAC9, METTL3, SIRT1, SIRT3, SIRT6, TMPRSS11D
